Source: Rummagene, which extracts columns of genes from supplementary tables. Genes are given as human symbols even where the study used another organism, and not in the table's order.

Genes (62): ABCA7, PFN4, LEKR1, EXOC4, HMGA2, ABAT, GTSF1, PRICKLE3, LMLN, OR11A1, LIN7A, MYBPC3, CHRNA3, OPRM1, TSPAN4, NPY5R, BNIPL, SAMD9, EPHX1, TLK1, SERPINB9, BTBD3, INPP5A, C6orf118, GALNT2, KATNAL2, ZEB2, IFITM1, TGFB3, JHY, KLHDC4, GABRB1, PTPRN2, SOS1, NRG3, GNGT1, STN1, TTC39C, PRKAG2, BRAF, PDE4B, ATF7IP, TNIK, IGHMBP2, SLIT3, SEPTIN5, RAB40B, ZNF221, MSI1, DDX53, HLA-DPA1, ARHGEF6, CCDC13, DENND2D, DCAF4L1, DIP2C, SOX30, COL13A1, C19orf47, COL18A1, EHMT1, DAB1
Column: Table1.XLSX-Sheet1-GeneSymbol
Caption: displayed an inverse correlation with coefficient rho < 0, p-value < 0.05 (Supplemental File **1**)  Click here for additional data file

Genes (18): SAMD9, SERPINB9, GTSF1, BRAF, SLIT3, DENND2D, PFN4, PTPRN2, KATNAL2, NPY5R, INPP5A, DAB1, CCDC13, MYBPC3, STN1, BTBD3, C19orf47, JHY
Column: fphys-08-00261.nxml--Gene_symbol
Caption: between mRNA expression and DNA methylation levels. The PPI network includes 148 nodes and **2**  PPI interaction network topological propertiesCOL13A1FYNABATDYRK1ADRG2DOK1PDE4BSEPT5COL11A2CTNNA2

Genes (10): DYRK1A, COL13A1, DOK1, DRG2, PDE4B, FYN, COL11A2, SEPTIN5, ABAT, CTNNA2
Column: fphys-08-00261.nxml--Protein_name
Caption: between mRNA expression and DNA methylation levels. The PPI network includes 148 nodes and **2**  PPI interaction network topological propertiesCOL13A1FYNABATDYRK1ADRG2DOK1PDE4BSEPT5COL11A2CTNNA2

Paper: PMC5427114
